Paper: PMC9767930 (part 3 of 6)
Source: Rummagene, which extracts columns of genes from supplementary tables. Genes are given as human symbols even where the study used another organism, and not in the table's order.

Column: 41398_2022_2279_MOESM2_ESM.xlsx-CBO_D100vs50-Unnamed_3
Caption: Supplementary table 1
Genes (2456): ABCA13, ABCA2, ABCA3, ABCA8, ABCB8, ABCC2, ABCD2, ABCG1, ABCG4, ABHD12B, ABHD14A-ACY1, ABHD17A, ABHD2, ABHD6, ABHD8, ABLIM3, ABR, ABRAXAS1, ABTB1, ACAN, ACAP3, ACCS, ACKR1, ACSF2, ACSL6, ACSM2B, ACTA1, ACTA2, ACTL6A, ACTN2, ACTR2, ACTR3C, ACVR2B, ADA2, ADAM11, ADAM12, ADAM15, ADAM8, ADAMTS10, ADAMTS12, ADAMTS15, ADAMTS20, ADAMTS3, ADAMTS5, ADAT3, ADCK2, ADCY1, ADCY2, ADCY3, ADCY5, ADCY8, ADCYAP1R1, ADGB, ADGRB1, ADGRB2, ADGRG1, ADGRG5, ADGRL1, ADGRL2, ADGRL4, ADH4, ADM, ADORA1, ADPRH, ADRA1B, ADRA2A, ADRA2C, ADRB2, AFF2, AFF3, AGAP2, AGPAT3, AGRN, AGT, AGXT, AHNAK, AHRR, AIF1, AJM1, AJUBA, AK4, AK5, AKAP14, AKNAD1, AKR1C3, AKR1E2, ALDH1A2, ALDOA, ALDOC, ALG10B, ALG1L2, ALPL, AMDHD1, AMDHD2, AMER2, AMH, AMIGO3, AMPD3, ANAPC2, ANGPT1, ANKFN1, ANKRD13B, ANKRD18B, ANKRD23, ANKRD29, ANKRD30B, ANKRD33, ANKRD36C, ANKRD37, ANKRD44, ANKS1B, ANO2, ANO4, ANO8, ANO9, ANP32B, ANP32E, ANPEP, ANTKMT, ANXA2, ANXA2R, ANXA3, ANXA6, ANXA8L1, AP1G2, AP1M2, AP3B1, AP5B1, AP5Z1, APBA1, APC2, APELA, APOB, APOBEC3A, APOBEC3B, APOBEC3C, APOBEC3F, APOC1, APOE, AQP3, AQP4, AQP7, ARAP2, AREG, ARFGEF3, ARHGAP20, ARHGAP22, ARHGAP23, ARHGAP25, ARHGAP31, ARHGAP33, ARHGAP44, ARHGAP45, ARHGDIG, ARHGEF19, ARHGEF3, ARHGEF35, ARHGEF37, ARHGEF4, ARHGEF5, ARHGEF6, ARID3B, ARL4A, ARL5B, ARPP21, ARRB1, ARRDC1, ARRDC2, ARSA, ART5, ARVCF, ASIC1, ASIC2, ASIC3, ASPNAT, ASTN1, ASTN2, ATIC, ATP13A2, ATP1A2, ATP2B2, ATP2B3, ATP2C2, ATP5MC2, ATP8A2, ATXN3, AZU1, B3GALT1, B3GALT2, B3GAT1, B3GAT2, B3GNT2, B3GNT4, B3GNT9, B4GALNT1, B4GALNT3, B4GALNT4, BAALC, BAIAP3, BARD1, BBOX1, BCAN, BCAT1, BCL11A, BCL11B, BCL2L12, BCL3, BCL6, BCL6B, BCL9L, BDKRB2, BEGAIN, BEND6, BGLAP, BHLHE22, BHLHE40, BICDL1, BIRC5, BLCAP, BLK, BLM, BMAL1, BMF, BMP5, BMPR1B, BNC2, BNIP3, BNIP3L, BOK, BORA, BRAT1, BRCA1, BRCA2, BRF1, BRINP2, BRINP3, BRIP1, BRME1, BRSK1, BTG1, BTN3A1, BUB1B-PAK6, C11orf65, C11orf87, C11orf96, C12orf56, C13orf42, C14orf39, C15orf62, C16orf86, C1D, C1QL2, C1QL3, C1QTNF3, C1QTNF5, C1orf115, C1orf116, C1orf167, C1orf210, C1orf216, C20orf204, C20orf96, C21orf91, C2CD2L, C2CD4C, C2orf72, C3, C3orf52, C3orf70, C4orf50, C6orf132, C6orf52, C8orf34, CA12, CA9, CABCOCO1, CABP7, CACNA1B, CACNA1C, CACNA1D, CACNA1E, CACNA1F, CACNA1G, CACNA1I, CACNA2D1, CACNA2D3, CACNG3, CACNG5, CACNG6, CADM3, CALB2, CALCA, CALCB, CALN1, CALY, CAMK1D, CAMK2A, CAMK2B, CAMK2G, CAMK4, CAMKV, CAMSAP3, CAMTA2, CAPG, CAPN1, CAPN10, CAPN11, CAPN13, CAPN14, CAPRIN2, CARD10, CARD11, CARMIL1, CARMIL2, CARMIL3, CARNS1, CASKIN1, CASP14, CASP4, CASQ1, CATSPERE, CBLC, CBS, CBX6, CC2D1A, CCDC136, CCDC138, CCDC152, CCDC154, CCDC160, CCDC188, CCDC200, CCDC24, CCDC3, CCDC33, CCDC74B, CCDC78, CCDC85A, CCDC85B, CCDC88B, CCDC88C, CCKBR, CCN1, CCN2, CCNA2, CCNB1, CCNB1IP1, CCNB2, CCND1, CCNG1, CCNI2, CCNJ, CCSAP, CCT6B, CD163, CD164L2, CD22, CD300E, CD40, CD44, CD79B, CD82, CD83, CDC14A, CDC20, CDC25A, CDC25C, CDC42EP3, CDCA8, CDH13, CDH20, CDH22, CDH4, CDH7, CDHR3, CDHR4, CDHR5, CDK10, CDK20, CDK3, CDK5R1, CDKL2, CDKN1C, CDKN2C, CDS1, CEBPD, CELF2, CELF4, CELF5, CELF6, CELSR1, CEMIP, CEMIP2, CEND1, CENPB, CENPK, CENPM, CEP170B, CES4A, CFAP100, CFAP20DC, CFAP300, CFAP410, CFAP57, CFAP74, CFAP90, CFAP92, CFAP95, CFB, CFC1, CGREF1, CHD3, CHD5, CHDH, CHEK2, CHGA, CHL1, CHP2, CHPF, CHRDL1, CHRM1, CHRM2, CHRM3, CHRM5, CHRNA5, CHST1, CHST2, CHST7, CHSY3, CHTF18, CIC, CIMAP1B, CIMIP2A, CKM, CKMT1A, CKMT1B, CKS1B, CKS2, CLCN4, CLCN7, CLCNKB, CLDN12, CLDN3, CLDN4, CLDN7, CLEC2B, CLEC2L, CLEC4E, CLIC5, CLIP2, CLMP, CLTRN, CLU, CLUH, CLVS1, CMTM6, CMTM7, CMTM8, CNN1, CNPY1, CNR1, CNTN1, CNTN3, CNTNAP2, CNTNAP4, COBL, COL11A1, COL11A2, COL12A1, COL16A1, COL17A1, COL24A1, COL25A1, COL2A1, COL4A6, COL7A1, COL8A2, COL9A3, COLGALT2, COMTD1, CORIN, CORO1A, CORO2B, CORO6, COXFA4L2, CPA4, CPAMD8, CPE, CPLX1, CPNE4, CPNE5, CPNE6, CPNE7, CPS1, CPTP, CR1, CRABP1, CRABP2, CRB2, CREB3L4, CREB5, CREG2, CRH, CRHR1, CRHR2, CRIP3, CRLF1, CRTC1, CRYAB, CRYBG2, CRYBG3, CRYM, CSAD, CSDC2, CSF1, CSF3R, CSGALNACT1, CSMD2, CSMD3, CSPG5, CTIF, CTNNA2, CTNNAL1, CTNND2, CTTNBP2, CTXN3, CUEDC1, CUZD1, CXCL5, CXCR2, CXCR4, CXXC4, CYB561, CYBRD1, CYP11A1, CYP1A1, CYP27C1, CYP2B6, CYP2D6, CYP2S1, CYP39A1, CYP4X1, CYRIA, CYS1, CYSLTR2, CYYR1, D2HGDH, DAB2, DACH1, DACH2, DACT1, DAGLA, DBX1, DBX2, DCBLD2, DCDC2B, DCHS1, DCLK2, DCLK3, DCT, DDAH1, DDC, DDIT4, DDN, DDO, DDR2, DECR2, DEGS2, DENND6B, DEPDC1B, DEPDC4, DEPP1, DEPTOR, DGAT1, DGCR6, DGKQ, DGKZ, DIO3, DIPK1C, DIRAS1, DIRAS2, DISP2, DISP3, DKK3, DLG2, DLGAP1, DLGAP2, DLGAP5, DLK2, DLX1, DMPK, DMRTA1, DMRTA2, DNAJC25-GNG10, DNASE1L2, DNASE2, DNMT3B, DOC2B, DOCK2, DOCK3, DOCK9, DOHH, DOK4, DOK6, DPEP1, DPP4, DPP7, DPPA2, DPPA4, DRC11, DRP2, DSC2, DSC3, DSCAM, DSCAML1, DSP, DTL, DTX1, DUOX2, DUSP2, DUSP23, DUSP26, DUSP8, DVL1, DYNC1I1, E4F1, EBF1, EBF4, EDN1, EEF1A1, EEPD1, EFNA4, EFNB2, EGF, EGFL7, EGFR, EGLN3, EGR1, EGR3, EHBP1L1, EIF1, EIF1B, EIF3E, ELF4, ELFN2, ELMOD1, EMB, EME2, EML5, EMP1, EMX1, EMX2, EN1, EN2, ENC1, ENG, ENHO, ENO1, ENPEP, ENPP1, ENPP2, ENTPD3, ENTREP1, ENTREP2, EOMES, EPAS1, EPB41, EPB41L3, EPB41L4A, EPCIP, EPDR1, EPHA10, EPHA5, EPHA6, EPHA8, EPHX1, ERG, ERH, ESRP1, ESRRA, ETS1, ETV1, ETV5, EVA1A, EVA1C, EVC, EVI5L, EXD3, EXOC3L1, EYA1, EYA2, EZR, F2RL1, F3, F5, FAAH, FAAP100, FABP7, FADS3, FAIM2, FAM107A, FAM110B, FAM110C, FAM124A, FAM124B, FAM131C, FAM149A, FAM153A, FAM162A, FAM163B, FAM171A2, FAM171B, FAM181B, FAM184B, FAM227B, FAM43B, FAM78B, FAM90A1, FANCB, FBL, FBLL1, FBLN5, FBN2, FBN3, FBXL15, FBXL16, FBXL6, FBXO32, FBXO41, FBXO44, FBXW5, FCN1, FES, FEZF2, FGF1, FGF10, FGF12, FGF17, FGF19, FGFBP3, FGFR4, FGGY, FHIP2B, FHL5, FIBCD1, FIBIN, FIGNL2, FJX1, FKBP5, FLI1, FLRT2, FLT1, FMNL1, FNDC10, FNDC4, FOLH1, FOSL1, FOXA2, FOXA3, FOXB1, FOXD2, FOXD3, FOXG1, FOXO6, FRMD3, FRMPD2, FRMPD4, FRRS1, FRZB, FSCN2, FST, FURIN, FUT9, FXYD1, FXYD2, FXYD5, FXYD6, FZD2, FZD5, FZD8, FZD9, G3BP1, GAB3, GABBR1, GABBR2, GABRA1, GABRA3, GABRA4, GABRA5, GABRB1, GABRB2, GABRG1, GABRG3, GABRP, GAD1, GAD2, GAL3ST3, GAL3ST4, GALNT14, GALNT15, GALNT17, GALNT7, GALNT8, GALNTL6, GAPDH, GAREM1, GARNL3, GAS2L1, GAS6, GAS7, GATA2, GATA3, GBE1, GBP2, GBP4, GCSAM, GDF1, GDF15, GDF3, GDI2, GDPD2, GDPD5, GFOD1, GGT5, GINS1, GIT1, GJA5, GJC2, GJD2, GLI1, GLI4, GLIPR2, GLIS3, GLP1R, GLRB, GLTPD2, GMNN, GNA11, GNAO1, GNAZ, GNG5, GNMT, GOLGA6A, GOLGA6D, GOLGA6L1, GOLGA6L2, GOLGA6L22, GOLGA6L7, GOLGA7B, GOLGA8B, GP1BB, GPC1, GPC3, GPD1L, GPER1, GPR12, GPR156, GPR158, GPR17, GPR21, GPR22, GPR26, GPR27, GPR37, GPR39, GPR61, GPR78, GPR88, GPRC5A, GPRIN1, GPSM1, GPT, GPX8, GRAMD1B, GRB14, GRB7, GREB1, GREB1L, GREM2, GRHL2, GRIA1, GRIA2, GRIA3, GRID1, GRID2, GRID2IP, GRIK1, GRIK2, GRIK3, GRIK5, GRIN1, GRIN2B, GRIP2, GRM1, GRM3, GRM5, GSKIP, GSTT2B, GUCY1A1, GUCY1A2, GUCY2C, GYPC, H1-2, H1-4, H1-5, H1-6, H2AC11, H2AC12, H2AC13, H2AC14, H2AC15, H2AC17, H2AC18, H2AC20, H2AC4, H2AC6, H2AC7, H2AC8, H2AZ1, H2BC11, H2BC12, H2BC12L, H2BC17, H2BC18, H2BC21, H2BC3, H2BC5, H2BC9, H3-3A, H3C1, H3C10, H3C11, H3C12, H3C14, H3C15, H3C2, H3C3, H3C6, H3C7, H3C8, H4C1, H4C11, H4C13, H4C14, H4C2, H4C3, H4C4, H4C5, H4C8, H4C9, HAGHL, HAPLN2, HAPLN4, HAS1, HAUS1, HBEGF, HCN2, HCN3, HCRTR1, HDAC10, HDC, HEBP1, HECW1, HELLS, HEPACAM, HES3, HES5, HES7, HEYL, HFM1, HGFAC, HHIP, HHIPL1, HHLA1, HHLA2, HIC2, HID1, HILPDA, HIP1R, HIVEP2, HIVEP3, HK2, HKDC1, HLA-B, HLA-DMB, HLA-DOA, HLA-DPB1, HLA-DRB1, HLA-F, HLA-G, HLF, HMGA2, HMGB2, HMMR, HNRNPA1, HNRNPH3, HOPX, HOXA2, HOXA3, HOXB13, HOXB2, HOXB3, HPCA, HPN, HPX, HRC, HRG, HRH1, HRH2, HS3ST3A1, HS3ST3B1, HS6ST3, HSD17B14, HSF4, HSPB3, HTATIP2, HTR2A, HTR2C, HTR3A, HTR5A, HTRA1, HTRA3, ICAM5, ID1, ID3, IDH1, IDO1, IDUA, IFI44, IFI44L, IFIH1, IFIT1, IFIT2, IFIT3, IFITM10, IGDCC3, IGF2BP1, IGF2BP3, IGFALS, IGFBP2, IGFN1, IGSF11, IGSF21, IGSF3, IGSF8, IKBIP, IKBKE, IL11, IL11RA, IL12RB1, IL13RA2, IL1RAPL1, IL1RAPL2, IL32, IL33, IL34, IL4R, INAVA, INHBB, INHBE, INKA1, INMT, INPP5E, INSIG2, INSYN1, INSYN2A, IPCEF1, IQCE, IQCF3, IQCH, IQSEC2, IQSEC3, IRAK3, IRF6, IRF9, IRX3, IRX5, ISLR2, ITGA5, ITGB5, ITLN2, ITPK1, ITPKB, IZUMO4, JADE2, JADE3, JAG1, JAG2, JAKMIP1, JAKMIP3, JMJD7-PLA2G4B, JPH1, JPH3, JPH4, JPT2, KANK3, KAZN, KBTBD11, KCNA2, KCNA3, KCND3, KCNF1, KCNG1, KCNH3, KCNH7, KCNIP1, KCNIP2, KCNIP3, KCNJ3, KCNJ4, KCNJ9, KCNK12, KCNK3, KCNK4, KCNK5, KCNK9, KCNMB1, KCNN3, KCNQ3, KCNQ5, KCNS2, KCNS3, KCTD12, KCTD13, KCTD9, KDM3A, KDM7A, KDR, KHK, KIAA0040, KIAA0319, KIAA0513, KIAA1549L, KIAA1958, KIF12, KIF18A, KIF1A, KIF21B, KIF26A, KIF26B, KIF3B, KIF3C, KIFC2, KIFC3, KIRREL3, KLF10, KLF9, KLHL17, KLHL25, KLHL29, KLHL33, KLHL41, KLK10, KLK2, KLK4, KLK5, KLK7, KLRG1, KMO, KNDC1, KPNA2, KRABD5, KRT15, KRT17, KRT18, KRT19, KRT5, KRT6A, KRT7, KRT8, KRT81, KSR1, L1TD1, L3MBTL1, L3MBTL3, LACTB2, LAD1, LAIR1, LAMA1, LAMA3, LAMB3, LAMP5, LATS2, LBR, LCNL1, LDHA, LDHD, LDLRAD4, LECT2, LGALS3BP, LGR4, LGR5, LGR6, LHFPL2, LHFPL3, LHFPL4, LHX2, LHX5, LHX9, LILRB5, LIME1, LIN28A, LIN28B, LINGO3, LMF2, LMNTD2, LMO2, LMO3, LMO7, LMTK1, LMTK3, LNX1, LONRF2, LPAR1, LPAR6, LPCAT4, LPL, LRATD2, LRFN2, LRFN3, LRFN4, LRFN5, LRP1B, LRP3, LRP4, LRP8, LRRC10B, LRRC17, LRRC24, LRRC3B, LRRC45, LRRC4B, LRRC55, LRRC69, LRRC7, LRRC75A, LRRIQ3, LRRK1, LRRN1, LRRN2, LRRTM1, LRRTM3, LRTM2, LSMEM2, LST1, LTBP3, LTBR, LY6E, LY6H, LYNX1, LYPD6B, LYPLA1, LYSMD2, LZTS1, LZTS3, MAB21L1, MAB21L2, MACROD1, MACROD2, MAD2L1, MADCAM1, MAFK, MAGEA2, MAGOH, MAL2, MAMDC4, MAMLD1, MAN2A2, MAP1A, MAP1LC3B, MAP3K10, MAP3K21, MAP3K5, MAP4K2, MAPK11, MAPK8IP1, MAPK8IP3, MAPKBP1, MAPT, MASP1, MAST1, MAST2, MAT2B, MATCAP1, MATK, MATN2, MATR3, MBLAC1, MBNL3, MC2R, MC4R, MCF2, MCF2L, MCM10, MCOLN2, MCRIP2, MCTP2, MCUB, MDGA1, MDGA2, ME1, MECOM, MEF2C, MEGF11, MEGF6, MEGF8, MEOX2, MESP1, MEST, MFAP3L, MFAP4, MFSD6, MGAT5B, MGLL, MIB2, MICAL2, MICALL2, MINAR1, MINAR2, MINK1, MIS18BP1, MKX, MLC1, MLIP, MMD2, MME, MMP17, MMP2, MMP23B, MMP24, MMRN1, MND1, MPP3, MPPED1, MPPED2, MPZL2, MROH1, MROH7, MRPL45, MS4A6A, MSR1, MSRA, MST1, MSTN, MT1E, MT1F, MT1G, MT1X, MT2A, MT3, MTFP1, MTSS1, MTSS2, MTTP, MTURN, MUC12, MUC16, MUC3A, MUC4, MUC5AC, MUC5B, MUC6, MUSTN1, MXRA5, MYADML2, MYBL1, MYBPH, MYCL, MYD88, MYH2, MYH7, MYL11, MYL12A, MYL5, MYL9, MYO1B, MYO5B, MYO7A, MYOCD, MYORG, MYPOP, MYRIP, MYT1L, MZT1, NACC2, NAGLU, NALCN, NAMPT, NANOS3, NAP1L1, NAT1, NAV3, NBEAL2, NBL1, NBPF14, NBPF20, NBPF26, NCAM2, NCDN, NCR3LG1, NCS1, NDNF, NDRG1, NDRG2, NDRG4, NECAB1, NECTIN3, NECTIN4, NEDD9, NEFL, NEFM, NEGR1, NEIL1, NEIL3, NEK2, NEK6, NEK7, NEURL1, NEURL1B, NEUROD4, NEUROD6, NEUROG1, NEUROG2, NEUROG3, NFIA, NFIB, NFIC, NFIX, NGB, NGEF, NGFR, NHLH2, NICOL1, NID2, NIM1K, NKD2, NKX1-2, NKX2-1, NKX6-1, NLRC5, NMU, NNMT, NODAL, NOL4, NOS3, NOTCH2, NOX4, NOX5, NOXA1, NPAP1, NPAS2, NPAS4, NPDC1, NPEPL1, NPIPA1, NPIPA3, NPIPA8, NPIPB11, NPM1, NPM2, NPNT, NPPA, NPR3, NPTX1, NPTXR, NPY, NR1D1, NR2E1, NR3C2, NR4A2, NR6A1, NRAP, NRARP, NRBP2, NRG2, NRG3, NRGN, NRP2, NRXN1, NRXN2, NSG2, NSMF, NT5DC1, NT5DC3, NTN3, NTNG2, NTRK1, NTRK3, NTS, NTSR1, NUAK2, NUDT14, NUP37, NUP62CL, NUTM2F, NWD2, NXPH1, NXPH3, NXPH4, NXT2, NYAP1, NYAP2, NYNRIN, OARD1, OBSCN, OCA2, ODC1, OGDHL, OGFR, OIP5, OLFM2, OLIG2, OLIG3, OMA1, OMG, ONECUT1, ONECUT2, ONECUT3, OPCML, OPN3, OPRK1, OPRL1, OR10A2, OR11A1, OR2A42, OR2AG1, OR2AT4, OR2B11, OR2C3, OR4F17, OR4K13, OR51E2, OR51M1, OR52E4, OR56A4, OR5A2, OR6B1, OR6C75, OR6Y1, OR8A1, OR8D1, ORC1, ORC6, OSBP2, OSBPL5, OSBPL7, OSGIN1, OSTC, OSTN, OTOG, OTP, OTX1, OVCH1, OVGP1, P2RX3, P2RY11, P4HA1, PABIR2, PABPC1, PABPC4L, PACS2, PACSIN1, PAG1, PAIP2, PAK6, PALD1, PALM2AKAP2, PALMD, PANX2, PAPPA, PAQR6, PARM1, PARP14, PARPBP, PATE2, PAX3, PAX5, PAX7, PBX2, PBXIP1, PCBP1, PCBP2, PCCA, PCDH10, PCDH18, PCDHA12, PCDHAC2, PCDHB8, PCDHGA10, PCDHGB4, PCDHGC4, PCDHGC5, PCLAF, PCNA, PCNP, PCOLCE2, PCP2, PCSK1N, PCYT1B, PDCL3, PDE10A, PDE1A, PDE1C, PDE2A, PDE3A, PDE3B, PDE4D, PDE4DIP, PDGFB, PDGFC, PDGFRA, PDGFRB, PDIA2, PDK1, PDK3, PDLIM1, PDPN, PDXK, PDZD2, PDZD4, PEA15, PEAR1, PENK, PER3, PERP, PFKFB3, PFKFB4, PGGHG, PGK1, PHF24, PHOX2B, PHYHIP, PI15, PICK1, PIGN, PIGQ, PIGZ, PIK3AP1, PIK3R2, PIK3R5, PINK1, PITPNM2, PITPNM3, PKD1, PKM, PKP3, PLA2G4A, PLA2G4B, PLAAT4, PLAG1, PLAT, PLCB1, PLCE1, PLCG2, PLCH2, PLD5, PLEC, PLEKHG5, PLIN2, PLK5, PLOD2, PLP1, PLPP3, PLPP4, PLPPR1, PLPPR2, PLPPR4, PLPPR5, PLSCR3, PLSCR4, PLXDC1, PLXNA4, PLXNB3, PLXND1, PMAIP1, PMEL, PMP2, PMP22, PNMA3, PNMA5, PNMA6A, PNMA6F, PNMA8B, PNPLA2, PNRC1, PODXL2, POF1B, POLE2, POLQ, POMC, POPDC1, POTEC, POU2AF1, POU2F2, POU3F2, POU3F4, POU4F1, POU4F2, POU6F1, POU6F2, PPAN-P2RY11, PPARGC1A, PPEF1, PPEF2, PPFIA2, PPFIA3, PPFIBP2, PPIAL4G, PPIL1, PPM1N, PPP1CC, PPP1R16A, PPP1R16B, PPP1R1A, PPP1R1B, PPP1R9B, PPP2R1B, PPP2R2A, PPP2R2B, PPP2R2C, PRDM1, PRDM12, PRDM5, PRDX6, PRELID2, PRELID3A, PRIM2, PRKAR1B, PRKCA, PRKCB, PRKCE, PRKG2, PRLR, PRMT8, PRODH, PROKR1, PROKR2, PROM1, PRPH, PRR11, PRR29, PRR5-ARHGAP8, PRR7, PRRT4, PRSS16, PRSS23, PRSS51, PRSS53, PRTG, PRUNE2, PSD, PSTPIP2, PTAFR, PTCH1, PTCH2, PTER, PTGDS, PTGES3, PTGFRN, PTGR1, PTGS1, PTN, PTP4A1, PTP4A3, PTPN5, PTPRH, PTPRM, PTPRN, PTPRO, PTPRR, PTPRZ1, PTX3, PWWP2B, PWWP3B, PXDC1, RAB15, RAB20, RAB3IL1, RAB43, RAB7B, RAC3, RAG1, RALGPS1, RALYL, RAMP1, RAMP2, RANBP3L, RAP1GAP, RAP1GAP2, RAPGEF1, RAPGEF3, RAPGEFL1, RARG, RARRES2, RASA4, RASA4B, RASD2, RASGEF1A, RASGEF1C, RASGRF1, RASGRP1, RASGRP2, RASL10A, RASL11B, RASSF10, RASSF4, RBFOX1, RBFOX3, RBM7, RBP1, RBPMS2, RCAN1, RCN2, REEP1, REEP2, REEP3, RELL2, RETREG1, RFESD, RFNG, RFPL2, RFTN1, RFX4, RGCC, RGL1, RGL3, RGL4, RGPD5, RGS10, RGS11, RGS19, RGS4, RGS6, RGS7, RGS7BP, RGS8, RHBDL1, RHBDL3, RHCG, RHOD, RHOJ, RHOV, RHPN1, RIN3, RIOK3, RMI1, RMI2, RND2, RNF112, RNF2, RNF207, RNF39, RNPEPL1, ROBO2, RORB, RPA3, RPE65, RPH3A, RPL10A, RPL11, RPL12, RPL17, RPL17-C18orf32, RPL18, RPL18A, RPL21, RPL22L1, RPL23, RPL24, RPL27, RPL28, RPL29, RPL30, RPL32, RPL35, RPL35A, RPL39, RPL3L, RPL41, RPL5, RPL7A, RPL9, RPLP0, RPLP1, RPP25, RPS12, RPS13, RPS14, RPS15A, RPS16, RPS17, RPS18, RPS19, RPS21, RPS23, RPS25, RPS29, RPS3, RPS3A, RPS5, RPS6, RPS7, RPUSD1, RSL24D1, RTN1, RTN4R, RTN4RL1, RUBCN, RUMY1, RUMY3, RUMY4, RUSC2, RYR2, RYR3, S100A1, S100A10, S100A11, S100A13, S100A14, S100A16, S100A2, S100A4, S100A6, S100A9, S100B, S1PR2, SACK1B, SALL3, SALL4, SAMD10, SAMD4A, SAT1, SATB2, SCAMP5, SCARA3, SCARB1, SCARF2, SCG2, SCG5, SCGB3A2, SCGN, SCN1A, SCN2A, SCN2B, SCN3B, SCN4A, SCN4B, SCNN1A, SCNN1D, SCUBE1, SCUBE3, SDC4, SDHAF3, SDR42E1, SEC11A, SEC14L4, SEC14L6, SEC31B, SEC61G, SEL1L3, SELENOM, SELENOO, SELENOP, SEMA4A, SEMA4G, SERHL2, SERINC5, SERPINA1, SERPINA5, SERPINB9, SERPINF1, SERPING1, SERPINI1, SETD9, SEZ6, SEZ6L, SFN, SFR1, SFRP2, SFRP5, SFTPB, SFXN3, SFXN5, SGCD, SGCZ, SGSM1, SGSM2, SGSM3, SH3BP2, SH3BP5, SH3GL2, SH3PXD2A, SH3RF2, SH3RF3, SH3TC1, SHANK2, SHB, SHC3, SHFL, SHH, SHISA2, SHISA3, SHISA4, SHISA7, SHISAL1, SHISAL2A, SHOC1, SHROOM4, SHTN1, SIAH3, SINHCAF, SIPA1L1, SIRPB1, SIX6, SKA1, SKA3, SKAP2, SKIDA1, SKOR1, SLA, SLC12A1, SLC12A5, SLC15A2, SLC16A3, SLC19A1, SLC1A1, SLC1A3, SLC22A17, SLC22A4, SLC22A5, SLC24A2, SLC24A3, SLC25A13, SLC25A21, SLC25A25, SLC25A27, SLC25A29, SLC25A40, SLC26A1, SLC27A1, SLC28A2, SLC29A2, SLC29A3, SLC2A1, SLC2A3, SLC30A10, SLC33A2, SLC34A3, SLC35D2, SLC38A3, SLC38A4, SLC39A8, SLC44A3, SLC45A1, SLC4A10, SLC4A3, SLC4A4, SLC5A2, SLC5A7, SLC6A1, SLC6A11, SLC6A17, SLC6A6, SLC6A7, SLC75A1, SLC8A2, SLC8A3, SLC9A3, SLC9A4, SLC9A5, SLCO1C1, SLCO4A1, SLFN12, SLFN13, SLIT1, SLIT3, SLITRK3, SLITRK4, SLN, SMAD3, SMAD6, SMARCA2, SMARCD3, SMIM10L2A, SMKR1, SMPD1, SMPDL3B, SNAI1, SNAP25, SNAPC4, SNCB, SNCG, SNORC, SNPH, SNRPE, SNRPG, SNTA1, SNX32, SORBS1, SORCS2, SORCS3, SOWAHA, SOWAHB, SOX10, SOX13, SOX14, SOX3, SOX5, SOX8, SP8, SPA17, SPAG4, SPAG6, SPARCL1, SPATA2L, SPC25, SPCS2, SPEG, SPHKAP, SPIRE1, SPMIP4, SPOCD1, SPOCK1, SPOCK2, SPPL2B, SPRN, SPRYD3, SPSB4, SPTAN1, SPTB, SPTBN4, SPTSSA, SPTSSB, SPX, SRCIN1, SRGAP2, SSBP4, SSPN, SSTR2, ST14, ST18, ST3GAL1, ST6GALNAC6, ST8SIA5, STAG3, STC1, STC2, STEAP1, STEAP1B, STEAP4, STK26, STN1, STUM, STX1A, STX1B, SULF1, SULT4A1, SUPT3H, SV2B, SVIP, SYBU, SYDE2, SYN1, SYN2, SYN3, SYNC, SYNDIG1L, SYNGR1, SYNGR3, SYNM, SYNPR, SYT13, SYT16, SYT2, SYT3, SYT5, SYT7, TAC3, TACSTD2, TAF9B, TAFA1, TAFA2, TAFA4, TAFA5, TAL1, TAP1, TAPBPL, TARBP1, TAS1R3, TBC1D10C, TBC1D2, TBC1D30, TBC1D3B, TBC1D3D, TBKBP1, TBR1, TBXA2R, TC2N, TCAP, TCEAL2, TCF15, TCF21, TCF4, TCF7L1, TCF7L2, TDRD7, TEAD2, TECPR1, TEDC1, TEKTIP1, TELO2, TENM1, TERT, TES, TESC, TESK1, TESPA1, TET1, TEX101, TEX15, TEX35, TFAP2C, TFAP2E, TFCP2L1, TFF3, TFPI2, TFRC, TGFA, TGFB3, TGFBR1, TGFBR2, TGFBR3, TGIF2, THBS1, THBS2, THEM4, THNSL2, THRA, THY1, TIE1, TIGD5, TIMP1, TIMP2, TLE2, TLN2, TLR4, TM4SF18, TMC1, TMCC2, TMCC3, TMEM108, TMEM120B, TMEM121, TMEM123, TMEM125, TMEM130, TMEM132A, TMEM132B, TMEM132E, TMEM144, TMEM14C, TMEM151A, TMEM151B, TMEM158, TMEM175, TMEM176A, TMEM176B, TMEM178B, TMEM191B, TMEM200A, TMEM221, TMEM229B, TMEM240, TMEM25, TMEM259, TMEM38B, TMEM59L, TMEM63C, TMEM74, TMEM74B, TMEM97, TMIE, TMOD2, TMPRSS13, TMPRSS15, TMPRSS2, TMPRSS3, TMPRSS4, TMPRSS5, TMT1A, TMTC1, TMX1, TNC, TNFRSF10C, TNFRSF10D, TNFRSF11A, TNFRSF14, TNFRSF1B, TNFRSF25, TNFRSF8, TNFSF14, TNIK, TNK1, TNK2, TNR, TNRC18, TNS2, TNS4, TOMM6, TP53, TP63, TPD52, TPO, TPPP3, TPT1, TRABD2B, TRAF1, TRAPPC3L, TRIL, TRIM17, TRIM22, TRIM29, TRIM3, TRIM38, TRIM46, TRIM47, TRIM59, TRIM7, TRIM71, TRIM74, TRIM9, TRMT10A, TRMT61A, TRMT9B, TRPC5, TRPC6, TRPM3, TRPM6, TRPV4, TSGA10IP, TSLIG3B, TSPAN12, TSPAN19, TSPO, TSPOAP1, TTBK1, TTC22, TTC36, TTC6, TTC9, TTC9B, TTK, TTLL6, TTYH3, TUB, TUBB2A, TUBG2, TUBGCP6, TULP1, TWIST1, TWSG1, TYMP, TYMS, UAP1L1, UBAP1L, UBE2C, UBE2QL1, UCN, UGT2B15, UGT3A1, UGT3A2, UNC5A, USH1C, USP2, USP44, UTRN, UTS2B, UXT, VAMP8, VARS2, VASH1, VCAM1, VEGFB, VEGFC, VIL1, VIM, VIPR2, VPS26A, VPS26B, VPS9D1, VRK2, VRTN, VSIG1, VSNL1, VSTM2L, VSX1, VSX2, VWA3A, VWA3B, VWA5B2, VWF, VXN, WARS1, WBP2NL, WDHD1, WDR72, WDR90, WDR97, WHRN, WNK2, WNT10B, WNT11, WNT4, WNT5A, WSCD2, YAP1, YBX2, YJEFN3, ZACN, ZBTB16, ZBTB18, ZBTB4, ZBTB47, ZBTB7C, ZCCHC18, ZCCHC24, ZDHHC11B, ZDHHC23, ZFHX3, ZFP36L1, ZFPM2, ZFR2, ZGLP1, ZGPAT, ZHX3, ZNF124, ZNF276, ZNF324B, ZNF385A, ZNF446, ZNF449, ZNF512B, ZNF521, ZNF662, ZNF664, ZNF681, ZNF730, ZNF732, ZNF738, ZNF783, ZNF804A, ZNF836, ZNF853, ZNF860, ZNF90, ZNHIT2

Column: 41398_2022_2279_MOESM2_ESM.xlsx-CBO_D150vs100-Unnamed_1
Caption: Supplementary table 1
Genes (199): A2M, ACP5, ADAT3, ADM, AFAP1L2, AGT, AK5, ALDOC, AMDHD1, ANKRD18B, APOD, APOE, AQP1, AQP4, ARHGAP36, ATP13A4, AZU1, B3GNT9, B4GALT1, BOK, BTN3A2, C16orf89, C4orf50, CALB2, CCDC124, CCK, CD164L2, CFAP210, CHST5, CIMIP2A, CMTM7, CPNE7, CPXM2, CRACDL, CSPG4, CST3, CXCL14, CXCR5, CYP4X1, DGKB, DNAJB1, DPYD, DRD2, EFNA2, ENTPD3, EPCIP, EYA1, FABP3, FAM110C, FBN2, FGF19, FGF23, FGL2, FMN1, FN1, FRMPD2, FXYD1, FXYD5, G0S2, GAL, GDA, GPAT3, GPNMB, GPR17, GPX3, GREM1, GRIN2A, H2BC11, H2BC8, H2BC9, H3C10, H3C12, H4C2, H4C3, H4C4, HEPACAM, HGD, HPCA, HPDL, HS3ST1, HS6ST3, HSPA1A, HTR2C, HTR5A, HTRA1, IGF1, IGFBP6, IKBKE, IQCJ-SCHIP1, ITPR1, KAZALD1, KCNJ16, KCNJ2, KLF15, KLLN, LGALS1, LGI4, LIMS2, LRRC69, MGST2, MINAR2, MMP2, MMP28, MPIG6B, MPZ, MS4A4E, MTFP1, MTTP, NCALD, NECAB1, NEFM, NENF, NEUROD4, NID1, NID2, NPTX1, NQO1, NUDT3, OCA2, OLIG2, OR2A42, OTOF, P2RX5, PACSIN1, PARM1, PDGFA, PEX39, PHETA2, PLA2G4A, PLA2G5, PLAC9, PMEL, POTEC, PPM1N, PROM1, PRR36, PRR5-ARHGAP8, PRRG3, PRSS23, PSMB8, PTPRR, QPCT, RAB25, RARRES2, RASGRF2, RASGRP2, RASSF10, RGPD5, RGS10, RPS6KA6, RTBDN, RUNX3, S100A6, SAG, SALL4, SCGN, SCN2B, SCN4B, SCN7A, SCN9A, SELENBP1, SERPINA3, SLC18A2, SLC31A2, SLC38A4, SLC39A12, SLC45A3, SLC4A4, SLC6A11, SLC6A17, SLCO1C1, SNTG2, SOSTDC1, SOX10, SPINT1, SRPX, STYK1, SV2B, SYNDIG1L, SYNPO, SYNPR, SYP, SYTL5, TEX101, TFF3, THY1, TIMP1, TMEM176B, TMEM200B, TMEM35B, TNNT1, TRH, TRIM48, TRPV2, TSGA10IP, TUBA4A, WNT10B, ZIC3, ZNF837

Column: 41398_2022_2279_MOESM2_ESM.xlsx-CBO_D150vs100-Unnamed_2; 41398_2022_2279_MOESM2_ESM.xlsx-CBO_D150vs100-Unnamed_3
Caption: Supplementary table 1
Genes (199): A2M, ACP5, ADAT3, ADM, AFAP1L2, AGT, AK5, ALDOC, AMDHD1, ANKRD18B, APOD, APOE, AQP1, AQP4, ARHGAP36, ATP13A4, AZU1, B3GNT9, B4GALT1, BOK, BTN3A2, C16orf89, C4orf50, CALB2, CCDC124, CCK, CD164L2, CFAP210, CHST5, CIMIP2A, CMTM7, CPNE7, CPXM2, CRACDL, CSPG4, CST3, CXCL14, CXCR5, CYP4X1, DGKB, DNAJB1, DPYD, DRD2, EFNA2, ENTPD3, EPCIP, EYA1, FABP3, FAM110C, FBN2, FGF19, FGF23, FGL2, FMN1, FN1, FRMPD2, FXYD1, FXYD5, G0S2, GAL, GDA, GPAT3, GPNMB, GPR17, GPX3, GREM1, GRIN2A, H2BC11, H2BC9, H3C10, H3C12, H4C2, H4C3, H4C4, HEPACAM, HGD, HPCA, HPDL, HS3ST1, HS6ST3, HSPA1A, HTR2C, HTR5A, HTRA1, IGF1, IGFBP6, IKBKE, IQCJ-SCHIP1, ITPR1, KAZALD1, KCNJ16, KCNJ2, KLF15, KLLN, LGALS1, LGI4, LIMS2, LRRC69, MGST2, MINAR2, MMP2, MMP28, MPIG6B, MPZ, MS4A4E, MTFP1, MTTP, NBL1, NCALD, NECAB1, NEFM, NENF, NEUROD4, NID1, NID2, NPTX1, NQO1, NUDT3, OCA2, OLIG2, OR2A42, OTOF, P2RX5, PACSIN1, PARM1, PDGFA, PEX39, PHETA2, PLA2G4A, PLA2G5, PLAC9, PMEL, POTEC, PPM1N, PROM1, PRR36, PRR5-ARHGAP8, PRRG3, PRSS23, PSMB8, PTPRR, QPCT, RAB25, RARRES2, RASGRF2, RASGRP2, RASSF10, RGPD5, RGS10, RPS6KA6, RTBDN, RUNX3, S100A6, SAG, SALL4, SCGN, SCN2B, SCN4B, SCN7A, SCN9A, SELENBP1, SERPINA3, SLC18A2, SLC31A2, SLC38A4, SLC39A12, SLC45A3, SLC4A4, SLC6A11, SLC6A17, SLCO1C1, SNTG2, SOSTDC1, SOX10, SPINT1, SRPX, STYK1, SV2B, SYNDIG1L, SYNPO, SYNPR, SYP, SYTL5, TEX101, TFF3, THY1, TIMP1, TMEM176B, TMEM200B, TMEM35B, TNNT1, TRH, TRIM48, TRPV2, TSGA10IP, TUBA4A, WNT10B, ZIC3, ZNF837

Column: 41398_2022_2279_MOESM2_ESM.xlsx-CBO_D200vs150-Unnamed_1
Caption: Supplementary table 1
Genes (411): A4GALT, ABHD4, ABO, ACOX2, ACSF2, ACTA1, ACTN2, ACTN3, ADAM33, ADHFE1, ADPRHL1, ADSS1, AFAP1L1, AGBL1, AIFM3, ALDH1A2, ALPK3, ANK1, ANKRD18B, ANXA11, APOBEC2, APOE, AQP4, ARHGAP10, ARHGAP31, ARHGAP36, ARSI, ASPM, ATP13A4, ATP1B4, ATP2A1, AURKB, B3GNT9, BEST3, BLM, BORA, BRCA2, C18orf54, C4orf54, CA2, CAPN3, CASQ1, CAVIN1, CAVIN4, CCDC69, CCL2, CCN1, CCNA2, CCNB2, CD300E, CD38, CD79B, CDC20, CDC25C, CDCA2, CDK1, CENPE, CEP55, CFAP100, CFAP276, CGNL1, CHCHD10, CHD9NB, CHRNA1, CHRNA5, CHRNG, CHST5, CILP, CIMIP2A, CKM, CKMT2, CLDN10, CLDN19, CLIC2, CLIC6, CLU, CLXN, COL16A1, COL1A1, COL2A1, COPZ2, CORO6, CP, CPED1, CPVL, CRYGS, CSRP3, CST3, CTSH, CXCL14, CYP27A1, CYP2J2, CYP4F8, DBI, DCC, DDIT4L, DEPDC1, DEPDC1B, DEPTOR, DES, DIO2, DMRT3, DOK7, DTL, DYSF, ECT2, EGFR, EGR2, EHBP1L1, EHD4, ELN, ENO3, EPAS1, EPHX1, EYA4, F5, FAM78A, FBN1, FBP2, FBXL22, FBXO40, FBXO43, FCN1, FGFBP3, FHL3, FIGNL2, FLNC, FLVCR2, FOLR1, FUS, GABRP, GASK1A, GFAP, GLT8D2, GMPR, GNA14, GOLGA6L2, GPAT3, GPD1, GPNMB, GPRC5A, GPX3, GPX7, GRAMD2B, GREM1, GSTT2B, GXYLT2, H2AC12, H2AC4, H4C9, HELLS, HEPACAM, HES4, HHLA1, HHLA2, HJURP, HJV, HKDC1, HMGA2, HMMR, HMOX1, HNRNPH3, HOPX, HOXB9, HSPB7, HSPB8, HTRA1, ICAM1, IFIH1, IFIT3, IGDCC3, IGF2BP1, IGFBP6, IGFBP7, IL1R1, IL4R, IP6K3, ISLR, ISM2, ITGA7, ITGB1BP2, ITGB5, ITPKB, ITPRID1, KANK1, KCNJ15, KIAA0040, KIF20A, KLF15, KLHL31, KLHL41, LARGE2, LAYN, LDB3, LGALS1, LGALS3, LIN28A, LIN28B, LMO2, LMOD3, LOC124900286, LRRC32, LRRC39, LRRC69, LRRK1, LRRN4CL, LST1, MAP1LC3C, MAP3K7CL, MC2R, MEOX2, MFAP4, MINAR2, MKI67, MMP14, MRAP2, MRLN, MRO, MS4A2, MS4A6A, MSMO1, MSRB3, MT1E, MT2A, MUC16, MUC3A, MXRA5, MYADML2, MYBPC1, MYBPC2, MYH14, MYH2, MYH3, MYH7, MYL5, MYOM1, MYOM2, MYOM3, MYOZ1, MYPN, NCAPG, NDRG2, NEB, NEUROD4, NEUROG3, NFATC1, NHLH1, NLRC5, NMRK2, NOS3, NPNT, NQO1, NR1D1, NRAP, NRARP, NWD1, OAS3, OLFML1, OLFML2B, OLIG1, OLIG3, OR2C3, OR51E2, OR52I1, OR7A5, OSGIN1, OTX2, P2RX6, P3H2, PARM1, PCSK5, PDLIM1, PDLIM4, PHETA2, PHYHD1, PIP5K1B, PLA2G2D, PLA2G3, PLAAT4, PLAG1, PLEKHB1, PLPP7, POTEC, POU2AF1, PPIC, PPM1N, PRND, PROB1, PRR36, PRRG3, PRRX1, PRTG, PSMB8, PTGDS, PTGES3L-AARSD1, PTGS1, PWWP3B, PYGM, PZP, RAB29, RASSF3, RBM24, RGL3, RNF144B, RORC, RPS6KA6, RRAD, RTKN2, RUNX1, RUNX3, RYR1, S100A1, S100B, SACK1D, SAG, SALL4, SAMD9L, SCGB3A2, SCGN, SCN4A, SERPINE1, SERPINF1, SGCD, SH3RF2, SHOC1, SINHCAF, SLC13A4, SLC25A18, SLC2A12, SLC2A4, SLC39A12, SLC40A1, SLC43A1, SLC4A5, SLC7A3, SLC7A8, SLCO1C1, SLN, SNAI1, SNAI2, SNTB1, SOX3, SPAG8, SPATS2L, SQOR, SQSTM1, SRL, SRPK3, SRPX, SRXN1, STAC3, STARD4, STBD1, STEAP3, STING1, STRIP2, SYNC, SYNM, SYNPO2, SYNPO2L, SYPL2, SYTL3, TBC1D3, TBX15, TCEA3, TCF21, TENT5C, TEX101, TGFB3, THNSL2, THSD4, TICRR, TMCO4, TMEM119, TMEM52, TMEM97, TMOD1, TMT1A, TMT1B, TNFRSF12A, TNFRSF1B, TNNC1, TNNC2, TNNT1, TPM1, TPM2, TPPP3, TRABD2A, TRAPPC3L, TRH, TRIM47, TRIM54, TRIM72, TRPV4, TSLIG3B, TTK, TUBA4A, TXLNB, UAP1L1, UBTD1, USP18, VAMP8, VSTM4, WFIKKN2, WIF1, WNT11, XIRP1, YBX3, ZCCHC24, ZNF106, ZNF492
